Paper: PMC5424767
Source: Rummagene, which extracts columns of genes from supplementary tables. Genes are given as human symbols even where the study used another organism, and not in the table's order.

Column: ec-6-172.nxml--Gene_symbol
Caption: in high VDR group, whereas 91 genes were highly expressed in low VDR group. **Table 3**  Top 20 upregulated genes in the high VDR groupVDRXIRP1COL6A5AKR1B10AKR1C2GPX2SLC47A2ADAM12GPR68SFTPA2FSTCOL3A1TCN1COL1A2COL6A3LAMA3BPIFB1CORINVCANPOSTN
Genes (20): POSTN, COL3A1, SFTPA2, BPIFB1, ADAM12, AKR1B10, VCAN, COL6A5, AKR1C2, CORIN, XIRP1, TCN1, LAMA3, FST, VDR, COL1A2, GPX2, COL6A3, GPR68, SLC47A2
